Gene lists read by software from the paper's tables and supplementary files (Rummagene). Names were converted to human gene symbols, whatever the organism studied; row order is not kept.

Genes (10): PRDX2, HMGB1, NQO1, DDAH1, TXN, PARK7, HMOX1, SNCA, ITGAV, ITGB1
Column: JAH3-13-e034076-s001.pdf-0-Unnamed_0

Paper: PMC11292741
